Gene lists read by software from the paper's tables and supplementary files (Rummagene). Names were converted to human gene symbols, whatever the organism studied; row order is not kept.

Genes (12): HTR1A, HTR1B, HTR4, HTR1D, HTR1F, HTR7, HTR2A, HTR2B, HTR2C, HTR6, HTR5A, HTR1E
Column: genes-15-01541.nxml-Table_1-Gene

Paper: PMC11675146
